Gene lists read by software from the paper's tables and supplementary files (Rummagene). Names were converted to human gene symbols, whatever the organism studied; row order is not kept.

Genes (6): NT5C2, RRM1, SLC29A1, CDA, ERCC1, RRM2
Column: oncotarget-09-16437.nxml--Marker; oncotarget-09-16437.nxml--Unnamed_0
Caption: (median) and 75th percentiles as cN-II mRNA cut-off levels, we estimated the odd-ratio of 1.**4**  Multivariate Odds-ratios of getting a SD/PD according to β-actin normalized gene-expression marker’s median levels (Low vs. High expression)MarkerdCKcN-IICDARRM1RRM2hENT1ERCC1

Paper: PMC5893252
